Source: Rummagene, which extracts columns of genes from supplementary tables. Genes are given as human symbols even where the study used another organism, and not in the table's order.

Genes (35): ACTB, CDC7, CDT1, CENPA, CENPK, CENPW, FANCA, FANCC, FANCG, FIRRM, HJURP, INIP, KAT6A, KIF11, KIF20A, LIG1, MCM2, MCM3, MCM4, MCM7, MELK, NCAPG2, NDRG1, NEK2, NSD2, PCLAF, PLK1, POLQ, RAD54L, SETD2, SMC4, TACC3, TTK, UHRF1, XRCC3
Column: ADVS-12-2412747-s001.docx-0-Gene

Genes (18): CDC7, CENPA, CENPW, FANCA, FANCG, FIRRM, INIP, KIF20A, MCM2, MCM3, MCM7, MELK, NEK2, PLK1, SETD2, TACC3, TTK, XRCC3
Column: ADVS-12-2412747-s001.docx-1-Name

Paper: PMC12165025
